Paper: PMC10241767
Gene lists read by software from the paper's tables and supplementary files (Rummagene). Names were converted to human gene symbols, whatever the organism studied; row order is not kept.

Column: 12672_2023_685_MOESM8_ESM.docx-0-Gene
Caption: Additional file8 (DOCX 19 KB)
Genes (20): ALK AURKA CDK8 EMSY ERG GRM3 KDM6A PDCD1LG2 PIK3R1 PMS2 PRKDC ROS1 SDHB SDHC SDHD STAT3 TERT TOP2A TP53 ZBTB2
